Paper: PMC6878787 (part 3 of 4)
Gene lists read by software from the paper's tables and supplementary files (Rummagene). Names were converted to human gene symbols, whatever the organism studied; row order is not kept.

Column: NIHMS1511995-supplement-5.xlsx-1584_DAZL-repressed_GO-Unnamed_24
Caption: were significantly enriched for GO terms associated with the extracellular region and plasma membrane (**Data S4**)
Genes (6): NFKBIA, XBP1, GPR20, TNFRSF1A, CTSS, DLK1

Column: NIHMS1511995-supplement-5.xlsx-1584_DAZL-repressed_GO-Unnamed_25
Caption: were significantly enriched for GO terms associated with the extracellular region and plasma membrane (**Data S4**)
Genes (6): MARVELD1, TSPAN9, CTSL, NTRK2, TAFA2, ANGPTL2

Column: NIHMS1511995-supplement-5.xlsx-1584_DAZL-repressed_GO-Unnamed_26
Caption: were significantly enriched for GO terms associated with the extracellular region and plasma membrane (**Data S4**)
Genes (8): ASL, AGT, ENPEP, CYP26B1, IFNAR2, LYSMD3, RIT1, LRRN2

Column: NIHMS1511995-supplement-5.xlsx-1584_DAZL-repressed_GO-Unnamed_27
Caption: were significantly enriched for GO terms associated with the extracellular region and plasma membrane (**Data S4**)
Genes (7): CTSK, RELL1, PTN, HEPH, P3H4, ANGPTL4, ARX

Column: NIHMS1511995-supplement-5.xlsx-1584_DAZL-repressed_GO-Unnamed_28
Caption: were significantly enriched for GO terms associated with the extracellular region and plasma membrane (**Data S4**)
Genes (6): KLF2, KANK1, BTG2, CNN2, NENF, PFN2

Column: NIHMS1511995-supplement-5.xlsx-1584_DAZL-repressed_GO-Unnamed_29
Caption: were significantly enriched for GO terms associated with the extracellular region and plasma membrane (**Data S4**)
Genes (7): BAZ2B, BTG1, SPOP, ELOVL1, KLF4, EFEMP2, BDH2

Column: NIHMS1511995-supplement-5.xlsx-1584_DAZL-repressed_GO-Unnamed_30
Caption: were significantly enriched for GO terms associated with the extracellular region and plasma membrane (**Data S4**)
Genes (6): MRC2, UBE2L6, KLF3, CTSO, RCSD1, OLFML1

Column: NIHMS1511995-supplement-5.xlsx-1584_DAZL-repressed_GO-Unnamed_31
Caption: were significantly enriched for GO terms associated with the extracellular region and plasma membrane (**Data S4**)
Genes (8): GAS1, ACTB, ARSB, EFEMP1, SLC50A1, AGA, OLFML3, NRK

Column: NIHMS1511995-supplement-5.xlsx-1584_DAZL-repressed_GO-Unnamed_32
Caption: were significantly enriched for GO terms associated with the extracellular region and plasma membrane (**Data S4**)
Genes (6): PTPRD, PLEK, PPP1R15A, GOLIM4, ACVRL1, GAS7

Column: NIHMS1511995-supplement-5.xlsx-1584_DAZL-repressed_GO-Unnamed_33
Caption: were significantly enriched for GO terms associated with the extracellular region and plasma membrane (**Data S4**)
Genes (6): LRRN2, SPOCK2, ANK2, PLK3, GAS6, PTPRE

Column: NIHMS1511995-supplement-5.xlsx-1584_DAZL-repressed_GO-Unnamed_34
Caption: were significantly enriched for GO terms associated with the extracellular region and plasma membrane (**Data S4**)
Genes (6): LRRN3, ARSI, SPARC, PLK2, ST3GAL4, CD248

Column: NIHMS1511995-supplement-5.xlsx-1584_DAZL-repressed_GO-Unnamed_35
Caption: were significantly enriched for GO terms associated with the extracellular region and plasma membrane (**Data S4**)
Genes (7): GRIA3, TPM2, RHOJ, PLAC8, ST3GAL6, LRP3, ARSJ

Column: NIHMS1511995-supplement-5.xlsx-1584_DAZL-repressed_GO-Unnamed_37
Caption: were significantly enriched for GO terms associated with the extracellular region and plasma membrane (**Data S4**)
Genes (5): ZEB1, NFIC, CD24, RGS2, MSRB3

Column: NIHMS1511995-supplement-5.xlsx-1584_DAZL-repressed_GO-Unnamed_38
Caption: were significantly enriched for GO terms associated with the extracellular region and plasma membrane (**Data S4**)
Genes (7): GLI2, RGS3, NFIA, TCF7L2, SLC16A2, PRDX2, CTDSP2

Column: NIHMS1511995-supplement-5.xlsx-1584_DAZL-repressed_GO-Unnamed_39
Caption: were significantly enriched for GO terms associated with the extracellular region and plasma membrane (**Data S4**)
Genes (7): FBLN2, NFIB, TPM4, ZKSCAN3, KCNIP3, GPLD1, EIF1

Column: NIHMS1511995-supplement-5.xlsx-1584_DAZL-repressed_GO-Unnamed_40
Caption: were significantly enriched for GO terms associated with the extracellular region and plasma membrane (**Data S4**)
Genes (7): ASPH, ACOX3, LRRC17, UGT1A5, GLI1, LDHB, FBLN5

Column: NIHMS1511995-supplement-5.xlsx-1584_DAZL-repressed_GO-Unnamed_41
Caption: were significantly enriched for GO terms associated with the extracellular region and plasma membrane (**Data S4**)
Genes (5): TSPAN11, TTLL3, BLVRB, LDHA, SYN3

Column: NIHMS1511995-supplement-5.xlsx-1584_DAZL-repressed_GO-Unnamed_42
Caption: were significantly enriched for GO terms associated with the extracellular region and plasma membrane (**Data S4**)
Genes (6): FBLN7, SYNPO, HADH, ART4, SGMS1, FRMD3

Column: NIHMS1511995-supplement-5.xlsx-1584_DAZL-repressed_GO-Unnamed_43
Caption: were significantly enriched for GO terms associated with the extracellular region and plasma membrane (**Data S4**)
Genes (6): MCCC2, SPON2, DTX4, DES, AGTR2, PTCH1

Column: NIHMS1511995-supplement-5.xlsx-1584_DAZL-repressed_GO-Unnamed_44
Caption: were significantly enriched for GO terms associated with the extracellular region and plasma membrane (**Data S4**)
Genes (7): USP10, TMEM144, IRS2, SLC24A3, DTX1, FRMD7, PTCH2

Column: NIHMS1511995-supplement-5.xlsx-1584_DAZL-repressed_GO-Unnamed_45
Caption: were significantly enriched for GO terms associated with the extracellular region and plasma membrane (**Data S4**)
Genes (7): ITPRIP, HMCN1, KCND3, TUBB6, TMEM176B, DTX3, ERRFI1

Column: NIHMS1511995-supplement-5.xlsx-1584_DAZL-repressed_GO-Unnamed_46
Caption: were significantly enriched for GO terms associated with the extracellular region and plasma membrane (**Data S4**)
Genes (6): RBL2, TGFA, CCDC28B, TMEM176A, RHOB, SLC6A8

Column: NIHMS1511995-supplement-5.xlsx-1584_DAZL-repressed_GO-Unnamed_47
Caption: were significantly enriched for GO terms associated with the extracellular region and plasma membrane (**Data S4**)
Genes (7): IRS1, INTS6L, GPX8, ILK, GHR, SLC6A6, RHOC

Column: NIHMS1511995-supplement-5.xlsx-1584_DAZL-repressed_GO-Unnamed_48
Caption: were significantly enriched for GO terms associated with the extracellular region and plasma membrane (**Data S4**)
Genes (7): MMP2, NFKBIZ, RHOD, GPX7, CASP12, TNFAIP6, SERPINE1

Column: NIHMS1511995-supplement-5.xlsx-1584_DAZL-repressed_GO-Unnamed_49
Caption: were significantly enriched for GO terms associated with the extracellular region and plasma membrane (**Data S4**)
Genes (6): SELENOP, TRIM47, THBD, ARHGEF19, VWA5A, TRPM4

Column: NIHMS1511995-supplement-5.xlsx-1584_DAZL-repressed_GO-Unnamed_50
Caption: were significantly enriched for GO terms associated with the extracellular region and plasma membrane (**Data S4**)
Genes (7): PDE5A, MMP16, TMEM255A, PTGIS, AGPAT4, TRPM5, PDPN

Column: NIHMS1511995-supplement-5.xlsx-1584_DAZL-repressed_GO-Unnamed_51
Caption: were significantly enriched for GO terms associated with the extracellular region and plasma membrane (**Data S4**)
Genes (7): AGPAT3, ARID5B, COL1A2, MPND, SLC25A24, OLFML2B, MMP14

Column: NIHMS1511995-supplement-5.xlsx-1584_DAZL-repressed_GO-Unnamed_52
Caption: were significantly enriched for GO terms associated with the extracellular region and plasma membrane (**Data S4**)
Genes (6): ICAM1, DCAF12L1, CCNL1, CRTAP, KLHL42, RBMS3

Column: NIHMS1511995-supplement-5.xlsx-1584_DAZL-repressed_GO-Unnamed_53
Caption: were significantly enriched for GO terms associated with the extracellular region and plasma membrane (**Data S4**)
Genes (7): ESR1, MMP11, COL1A1, MGST1, PDGFC, LIFR, DACT1

Column: NIHMS1511995-supplement-5.xlsx-1584_DAZL-repressed_GO-Unnamed_55
Caption: were significantly enriched for GO terms associated with the extracellular region and plasma membrane (**Data S4**)
Genes (5): RIPK1, NCOA1, PDGFD, SERPING1, RIN2

Column: NIHMS1511995-supplement-5.xlsx-1584_DAZL-repressed_GO-Unnamed_56
Caption: were significantly enriched for GO terms associated with the extracellular region and plasma membrane (**Data S4**)
Genes (5): SERPINF1, WNT6, FKBP14, PLXDC2, DEF8

Column: NIHMS1511995-supplement-5.xlsx-1584_DAZL-repressed_GO-Unnamed_57
Caption: were significantly enriched for GO terms associated with the extracellular region and plasma membrane (**Data S4**)
Genes (6): FRMD4B, BACE2, FKBP10, CPXM1, KCNA5, RBMS1

Column: NIHMS1511995-supplement-5.xlsx-1584_DAZL-repressed_GO-Unnamed_58
Caption: were significantly enriched for GO terms associated with the extracellular region and plasma membrane (**Data S4**)
Genes (6): REV3L, CD99L2, TIMP2, TRIM35, BACE1, USP25

Column: NIHMS1511995-supplement-5.xlsx-1584_DAZL-repressed_GO-Unnamed_59
Caption: were significantly enriched for GO terms associated with the extracellular region and plasma membrane (**Data S4**)
Genes (6): PARVA, TIMP3, ABAT, RIN3, ADAMTS16, CST9

Column: NIHMS1511995-supplement-5.xlsx-1584_DAZL-repressed_GO-Unnamed_61
Caption: were significantly enriched for GO terms associated with the extracellular region and plasma membrane (**Data S4**)
Genes (6): TIMP1, DCN, LSAMP, FMOD, PMP22, CARHSP1

Column: NIHMS1511995-supplement-5.xlsx-1584_DAZL-repressed_GO-Unnamed_62
Caption: were significantly enriched for GO terms associated with the extracellular region and plasma membrane (**Data S4**)
Genes (6): ENTREP2, PLIN2, UNC13C, EMP3, ABHD8, ESYT1

Column: NIHMS1511995-supplement-5.xlsx-1584_DAZL-repressed_GO-Unnamed_63
Caption: were significantly enriched for GO terms associated with the extracellular region and plasma membrane (**Data S4**)
Genes (6): CRTC3, EMP2, BRINP3, LRRC32, CDH5, LY6E

Column: NIHMS1511995-supplement-5.xlsx-1584_DAZL-repressed_GO-Unnamed_64
Caption: were significantly enriched for GO terms associated with the extracellular region and plasma membrane (**Data S4**)
Genes (5): ALDH3A1, EMP1, PNMA8B, CSF1, SH3TC1

Column: NIHMS1511995-supplement-5.xlsx-1584_DAZL-repressed_GO-Unnamed_65
Caption: were significantly enriched for GO terms associated with the extracellular region and plasma membrane (**Data S4**)
Genes (6): NGLY1, PLIN1, HERPUD1, UGDH, SERPINH1, FAM171A1

Column: NIHMS1511995-supplement-5.xlsx-1584_DAZL-repressed_GO-Unnamed_66
Caption: were significantly enriched for GO terms associated with the extracellular region and plasma membrane (**Data S4**)
Genes (6): ACSBG1, FGFR1, ABHD4, NIN, COL17A1, BCL2

Column: NIHMS1511995-supplement-5.xlsx-1584_DAZL-repressed_GO-Unnamed_68
Caption: were significantly enriched for GO terms associated with the extracellular region and plasma membrane (**Data S4**)
Genes (5): RBMX, ETV1, SHISA4, SLC29A1, NEDD9

Column: NIHMS1511995-supplement-5.xlsx-1584_DAZL-repressed_GO-Unnamed_69
Caption: were significantly enriched for GO terms associated with the extracellular region and plasma membrane (**Data S4**)
Genes (6): DNER, PGGHG, CACNA1S, PNMA8A, ALCAM, IGSF10

Column: NIHMS1511995-supplement-5.xlsx-1584_DAZL-repressed_GO-Unnamed_70
Caption: were significantly enriched for GO terms associated with the extracellular region and plasma membrane (**Data S4**)
Genes (6): OBSL1, SHISA5, RIGI, AFAP1, ARL6IP5, SORBS3

Column: NIHMS1511995-supplement-5.xlsx-1584_DAZL-repressed_GO-Unnamed_71
Caption: were significantly enriched for GO terms associated with the extracellular region and plasma membrane (**Data S4**)
Genes (6): PRKAR1B, ADAMTS10, FN1, FMO1, GDI1, FGL2

Column: NIHMS1511995-supplement-5.xlsx-1584_DAZL-repressed_GO-Unnamed_72
Caption: were significantly enriched for GO terms associated with the extracellular region and plasma membrane (**Data S4**)
Genes (6): CSF1R, PNRC1, ADAMTS12, HSPG2, LAPTM4B, PKD2

Column: NIHMS1511995-supplement-5.xlsx-1584_DAZL-repressed_GO-Unnamed_73
Caption: were significantly enriched for GO terms associated with the extracellular region and plasma membrane (**Data S4**)
Genes (6): LAPTM4A, ARMCX3, NLGN1, CFLAR, MYH11, TSEN34

Column: NIHMS1511995-supplement-5.xlsx-1584_DAZL-repressed_GO-Unnamed_74
Caption: were significantly enriched for GO terms associated with the extracellular region and plasma membrane (**Data S4**)
Genes (5): RNF144A, COL16A1, GABRA3, NPR1, CACNA1G

Column: NIHMS1511995-supplement-5.xlsx-1584_DAZL-repressed_GO-Unnamed_75
Caption: were significantly enriched for GO terms associated with the extracellular region and plasma membrane (**Data S4**)
Genes (5): AK1, ARMCX2, HS3ST3A1, MS4A10, NPR2

Column: NIHMS1511995-supplement-5.xlsx-1584_DAZL-repressed_GO-Unnamed_76
Caption: were significantly enriched for GO terms associated with the extracellular region and plasma membrane (**Data S4**)
Genes (6): AK3, ARMCX1, VDAC1, TRIP6, BIRC3, COL13A1

Column: NIHMS1511995-supplement-5.xlsx-1584_DAZL-repressed_GO-Unnamed_77
Caption: were significantly enriched for GO terms associated with the extracellular region and plasma membrane (**Data S4**)
Genes (5): EMILIN1, TET2, PAPSS2, SLC12A4, SOD3

Column: NIHMS1511995-supplement-5.xlsx-1584_DAZL-repressed_GO-Unnamed_79
Caption: were significantly enriched for GO terms associated with the extracellular region and plasma membrane (**Data S4**)
Genes (5): TET1, TMEM9, CYP17A1, YWHAH, TSPAN18

Column: NIHMS1511995-supplement-5.xlsx-1584_DAZL-repressed_GO-Unnamed_80
Caption: were significantly enriched for GO terms associated with the extracellular region and plasma membrane (**Data S4**)
Genes (6): LIN7A, ZFYVE21, AXL, FUCA2, TMEM119, SVIL

Column: NIHMS1511995-supplement-5.xlsx-1584_DAZL-repressed_GO-Unnamed_82
Caption: were significantly enriched for GO terms associated with the extracellular region and plasma membrane (**Data S4**)
Genes (5): GASK1B, ALAS1, HEYL, LZTS2, IGF2

Column: NIHMS1511995-supplement-5.xlsx-1584_DAZL-repressed_GO-Unnamed_83
Caption: were significantly enriched for GO terms associated with the extracellular region and plasma membrane (**Data S4**)
Genes (5): MID1, TRIM2, RAB34, MAMLD1, NEDD4

Column: NIHMS1511995-supplement-5.xlsx-1584_DAZL-repressed_GO-Unnamed_84
Caption: were significantly enriched for GO terms associated with the extracellular region and plasma membrane (**Data S4**)
Genes (5): LRP1, FGF7, PPIC, ARSA, GPC3

Column: NIHMS1511995-supplement-5.xlsx-1584_DAZL-repressed_GO-Unnamed_85
Caption: were significantly enriched for GO terms associated with the extracellular region and plasma membrane (**Data S4**)
Genes (5): DUSP1, ALDH2, SLC22A17, RARRES2, TRIM8

Column: NIHMS1511995-supplement-5.xlsx-1584_DAZL-repressed_GO-Unnamed_86
Caption: were significantly enriched for GO terms associated with the extracellular region and plasma membrane (**Data S4**)
Genes (5): PLSCR4, S100A6, SPCS1, TRIM9, CAST

Column: NIHMS1511995-supplement-5.xlsx-1584_DAZL-repressed_GO-Unnamed_87
Caption: were significantly enriched for GO terms associated with the extracellular region and plasma membrane (**Data S4**)
Genes (5): DDX60, PLSCR3, YIPF5, ADCY2, SNCAIP

Column: NIHMS1511995-supplement-5.xlsx-1584_DAZL-repressed_GO-Unnamed_88
Caption: were significantly enriched for GO terms associated with the extracellular region and plasma membrane (**Data S4**)
Genes (6): ADCY7, CASK, INSRR, DLG5, GAMT, ANTXR2

Column: NIHMS1511995-supplement-5.xlsx-1584_DAZL-repressed_GO-Unnamed_89
Caption: were significantly enriched for GO terms associated with the extracellular region and plasma membrane (**Data S4**)
Genes (6): LRP3, ACSS3, ANTXR1, LOXL3, ST6GALNAC6, ATP1B2

Column: NIHMS1511995-supplement-5.xlsx-1584_DAZL-repressed_GO-Unnamed_90
Caption: were significantly enriched for GO terms associated with the extracellular region and plasma membrane (**Data S4**)
Genes (5): NFIL3, ADCY5, HPGD, GDNF, AEBP1

Column: NIHMS1511995-supplement-5.xlsx-1584_DAZL-repressed_GO-Unnamed_92
Caption: were significantly enriched for GO terms associated with the extracellular region and plasma membrane (**Data S4**)
Genes (6): GATA4, PDLIM3, JDP2, SEC24D, SRPX, MINDY1

Column: NIHMS1511995-supplement-5.xlsx-1584_DAZL-repressed_GO-Unnamed_93
Caption: were significantly enriched for GO terms associated with the extracellular region and plasma membrane (**Data S4**)
Genes (5): DDR2, TGFB3, GPC1, PDLIM2, TMEM98

Column: NIHMS1511995-supplement-5.xlsx-1584_DAZL-repressed_GO-Unnamed_94
Caption: were significantly enriched for GO terms associated with the extracellular region and plasma membrane (**Data S4**)
Genes (6): TMEM100, KIAA1217, PDLIM1, OS9, IL15, ANO6

Column: NIHMS1511995-supplement-5.xlsx-1584_DAZL-repressed_GO-Unnamed_95
Caption: were significantly enriched for GO terms associated with the extracellular region and plasma membrane (**Data S4**)
Genes (6): TGFB2, ROBO2, KDELR1, AQP1, LOXL1, FOS

Column: NIHMS1511995-supplement-5.xlsx-1584_DAZL-repressed_GO-Unnamed_96
Caption: were significantly enriched for GO terms associated with the extracellular region and plasma membrane (**Data S4**)
Genes (6): SGK1, ALDH6A1, PRSS35, TIA1, ARHGAP20, CIBAR1

Column: NIHMS1511995-supplement-5.xlsx-1584_DAZL-repressed_GO-Unnamed_97
Caption: were significantly enriched for GO terms associated with the extracellular region and plasma membrane (**Data S4**)
Genes (6): KTN1, DPEP1, LRRC58, ERLEC1, BOK, PLXNB2

Column: NIHMS1511995-supplement-5.xlsx-1584_DAZL-repressed_GO-Unnamed_98
Caption: were significantly enriched for GO terms associated with the extracellular region and plasma membrane (**Data S4**)
Genes (5): AQP2, CHPF, MBNL2, FBXO27, SPIN4

Column: NIHMS1511995-supplement-5.xlsx-1584_DAZL-repressed_GO-Unnamed_99
Caption: were significantly enriched for GO terms associated with the extracellular region and plasma membrane (**Data S4**)
Genes (5): AKAP7, MID1IP1, S1PR2, KDELR3, PCBP1

Column: NIHMS1511995-supplement-5.xlsx-1584_DAZL-repressed_GO-Unnamed_100
Caption: were significantly enriched for GO terms associated with the extracellular region and plasma membrane (**Data S4**)
Genes (6): PGAP2, ACKR3, S1PR3, ASB2, MBNL1, TGFBI

Column: NIHMS1511995-supplement-5.xlsx-1584_DAZL-repressed_GO-Unnamed_101
Caption: were significantly enriched for GO terms associated with the extracellular region and plasma membrane (**Data S4**)
Genes (6): PALM2AKAP2, AR, S1PR1, RPS4X, ITIH5, IL15RA

Column: NIHMS1511995-supplement-5.xlsx-1584_DAZL-repressed_GO-Unnamed_102
Caption: were significantly enriched for GO terms associated with the extracellular region and plasma membrane (**Data S4**)
Genes (5): GAB2, FXYD1, CERCAM, CNPY2, NIPAL2

Column: NIHMS1511995-supplement-5.xlsx-1584_DAZL-repressed_GO-Unnamed_103
Caption: were significantly enriched for GO terms associated with the extracellular region and plasma membrane (**Data S4**)
Genes (6): YBX3, NHERF2, GAB3, BOC, CAV3, PKDCC

Column: NIHMS1511995-supplement-5.xlsx-1584_DAZL-repressed_GO-Unnamed_104
Caption: were significantly enriched for GO terms associated with the extracellular region and plasma membrane (**Data S4**)
Genes (6): CAV2, SHC2, PKIA, TRAK1, DECR1, ALDH1B1

Column: NIHMS1511995-supplement-5.xlsx-1584_DAZL-repressed_GO-Unnamed_105
Caption: were significantly enriched for GO terms associated with the extracellular region and plasma membrane (**Data S4**)
Genes (5): CFH, CLIC1, CDK14, CAV1, TACC1

Column: NIHMS1511995-supplement-5.xlsx-1584_DAZL-repressed_GO-Unnamed_106
Caption: were significantly enriched for GO terms associated with the extracellular region and plasma membrane (**Data S4**)
Genes (6): BEX3, CAMK1G, INHBA, EVC2, PDE9A, PLXNC1

Column: NIHMS1511995-supplement-5.xlsx-1584_DAZL-repressed_GO-Unnamed_107
Caption: were significantly enriched for GO terms associated with the extracellular region and plasma membrane (**Data S4**)
Genes (6): SERPINB9, CARM1, FXYD6, PFKL, MIB2, RAPGEF4

Column: NIHMS1511995-supplement-5.xlsx-1584_DAZL-repressed_GO-Unnamed_108
Caption: were significantly enriched for GO terms associated with the extracellular region and plasma membrane (**Data S4**)
Genes (6): ARHGAP28, JAM2, ITGB1, VCAN, SMARCA1, CLEC4D

Column: NIHMS1511995-supplement-5.xlsx-1584_DAZL-repressed_GO-Unnamed_109
Caption: were significantly enriched for GO terms associated with the extracellular region and plasma membrane (**Data S4**)
Genes (6): SEL1L3, NDN, NTMT1, PIEZO1, FXYD7, TBC1D9B

Column: NIHMS1511995-supplement-5.xlsx-1584_DAZL-repressed_GO-Unnamed_110
Caption: were significantly enriched for GO terms associated with the extracellular region and plasma membrane (**Data S4**)
Genes (6): ARHGAP24, TWIST1, NDP, IRAK3, LRRC61, DEGS1

Column: NIHMS1511995-supplement-5.xlsx-1584_DAZL-repressed_GO-Unnamed_111
Caption: were significantly enriched for GO terms associated with the extracellular region and plasma membrane (**Data S4**)
Genes (6): ZMYND11, ARHGAP23, MMUT, VIM, CAPNS1, LRRK2

Column: NIHMS1511995-supplement-5.xlsx-1584_DAZL-repressed_GO-Unnamed_112
Caption: were significantly enriched for GO terms associated with the extracellular region and plasma membrane (**Data S4**)
Genes (6): RNH1, EFNB1, ITGB8, SMARCA2, C7, NRIP1

Column: NIHMS1511995-supplement-5.xlsx-1584_DAZL-repressed_GO-Unnamed_113
Caption: were significantly enriched for GO terms associated with the extracellular region and plasma membrane (**Data S4**)
Genes (5): LRRK1, EML3, GSTT1, ANXA6, FOLR1

Column: NIHMS1511995-supplement-5.xlsx-1584_DAZL-repressed_GO-Unnamed_114
Caption: were significantly enriched for GO terms associated with the extracellular region and plasma membrane (**Data S4**)
Genes (6): PCOLCE, PDYN, CD83, TSC22D1, CCL2, ITGAV

Column: NIHMS1511995-supplement-5.xlsx-1584_DAZL-repressed_GO-Unnamed_115
Caption: were significantly enriched for GO terms associated with the extracellular region and plasma membrane (**Data S4**)
Genes (6): IFITM1, EML1, LRRTM3, CLEC6A, ALDH1A1, MTCH1

Column: NIHMS1511995-supplement-5.xlsx-1584_DAZL-repressed_GO-Unnamed_116
Caption: were significantly enriched for GO terms associated with the extracellular region and plasma membrane (**Data S4**)
Genes (5): SELENOW, PANK1, C2, AMER1, VCAM1

Column: NIHMS1511995-supplement-5.xlsx-1584_DAZL-repressed_GO-Unnamed_117
Caption: were significantly enriched for GO terms associated with the extracellular region and plasma membrane (**Data S4**)
Genes (6): C1QTNF7, CD81, CC2D2A, MAMDC2, PPP3CA, ITGA4

Column: NIHMS1511995-supplement-5.xlsx-1584_DAZL-repressed_GO-Unnamed_118
Caption: were significantly enriched for GO terms associated with the extracellular region and plasma membrane (**Data S4**)
Genes (6): ITGA9, IFITM2, CHD9, PDGFRA, CFL1, ETFB

Column: NIHMS1511995-supplement-5.xlsx-1584_DAZL-repressed_GO-Unnamed_119
Caption: were significantly enriched for GO terms associated with the extracellular region and plasma membrane (**Data S4**)
Genes (6): C1QTNF6, SLC8A1, PDGFRB, ITGA5, PCYOX1, IFITM3

Column: NIHMS1511995-supplement-5.xlsx-1584_DAZL-repressed_GO-Unnamed_120
Caption: were significantly enriched for GO terms associated with the extracellular region and plasma membrane (**Data S4**)
Genes (5): TMEM184A, C1QTNF3, CUEDC2, ADAMTSL4, ITGA8

Column: NIHMS1511995-supplement-5.xlsx-1584_DAZL-repressed_GO-Unnamed_121
Caption: were significantly enriched for GO terms associated with the extracellular region and plasma membrane (**Data S4**)
Genes (6): ADAMTSL5, EFNA5, C1QTNF2, CHRD, SPTY2D1, FRK

Column: NIHMS1511995-supplement-5.xlsx-1584_DAZL-repressed_GO-Unnamed_122
Caption: were significantly enriched for GO terms associated with the extracellular region and plasma membrane (**Data S4**)
Genes (6): NYNRIN, FBN2, LMNA, BICC1, C1S, ADD3

Column: NIHMS1511995-supplement-5.xlsx-1584_DAZL-repressed_GO-Unnamed_124
Caption: were significantly enriched for GO terms associated with the extracellular region and plasma membrane (**Data S4**)
Genes (5): TRIB2, COL4A4, PHYH, PALM, ST8SIA2

Column: NIHMS1511995-supplement-5.xlsx-1584_DAZL-repressed_GO-Unnamed_125
Caption: were significantly enriched for GO terms associated with the extracellular region and plasma membrane (**Data S4**)
Genes (6): APPL2, TAP2, COL4A3, CSAD, AKAP12, CLTB

Column: NIHMS1511995-supplement-5.xlsx-1584_DAZL-repressed_GO-Unnamed_126
Caption: were significantly enriched for GO terms associated with the extracellular region and plasma membrane (**Data S4**)
Genes (6): CAMK2D, MTHFD2L, ATXN7L3B, GM2A, QPCT, TXN

Column: NIHMS1511995-supplement-5.xlsx-1584_DAZL-repressed_GO-Unnamed_127
Caption: were significantly enriched for GO terms associated with the extracellular region and plasma membrane (**Data S4**)
Genes (6): FCGRT, MC4R, COL4A2, SDF2, HS6ST2, IGFBP7

Column: NIHMS1511995-supplement-5.xlsx-1584_DAZL-repressed_GO-Unnamed_128
Caption: were significantly enriched for GO terms associated with the extracellular region and plasma membrane (**Data S4**)
Genes (6): IGFBP6, IGF2BP2, PLPP3, CP, ARHGDIB, COL4A1

Column: NIHMS1511995-supplement-5.xlsx-1584_DAZL-repressed_GO-Unnamed_130
Caption: were significantly enriched for GO terms associated with the extracellular region and plasma membrane (**Data S4**)
Genes (6): SERINC3, TMEM59, TRAF3IP2, SVEP1, CREB3, PHLDB2

Column: NIHMS1511995-supplement-5.xlsx-1584_DAZL-repressed_GO-Unnamed_131
Caption: were significantly enriched for GO terms associated with the extracellular region and plasma membrane (**Data S4**)
Genes (6): ATF4, CDH11, RNASE4, TMBIM4, SERINC2, COL26A1

Column: NIHMS1511995-supplement-5.xlsx-1584_DAZL-repressed_GO-Unnamed_132
Caption: were significantly enriched for GO terms associated with the extracellular region and plasma membrane (**Data S4**)
Genes (6): UBL3, KLHL22, ATF3, HNMT, BPHL, FBN1

Column: NIHMS1511995-supplement-5.xlsx-1584_DAZL-repressed_GO-Unnamed_134
Caption: were significantly enriched for GO terms associated with the extracellular region and plasma membrane (**Data S4**)
Genes (5): DPYSL3, IL17RC, BMP1, CSGALNACT1, MSN

Column: NIHMS1511995-supplement-5.xlsx-1584_DAZL-repressed_GO-Unnamed_135
Caption: were significantly enriched for GO terms associated with the extracellular region and plasma membrane (**Data S4**)
Genes (6): CREB5, MOCS2, SMARCC2, SULF2, KLHL23, CXCL12

Column: NIHMS1511995-supplement-5.xlsx-1584_DAZL-repressed_GO-Unnamed_136
Caption: were significantly enriched for GO terms associated with the extracellular region and plasma membrane (**Data S4**)
Genes (6): SYDE1, TCEAL1, TUBA1A, ANXA5, LGALS4, TBXA2R

Column: NIHMS1511995-supplement-5.xlsx-1584_DAZL-repressed_GO-Unnamed_137
Caption: were significantly enriched for GO terms associated with the extracellular region and plasma membrane (**Data S4**)
Genes (6): ANXA3, TCEAL3, KAZALD1, FBXO32, TUBA1B, LGALS1

Column: NIHMS1511995-supplement-5.xlsx-1584_DAZL-repressed_GO-Unnamed_138
Caption: were significantly enriched for GO terms associated with the extracellular region and plasma membrane (**Data S4**)
Genes (5): CUEDC1, VSIG10, GUSB, COL4A6, RALB

Column: NIHMS1511995-supplement-5.xlsx-1584_DAZL-repressed_GO-Unnamed_139
Caption: were significantly enriched for GO terms associated with the extracellular region and plasma membrane (**Data S4**)
Genes (6): HDAC9, IRAK1, ANXA2, ARAP1, CYGB, ANKMY2

Column: NIHMS1511995-supplement-5.xlsx-1584_DAZL-repressed_GO-Unnamed_140
Caption: were significantly enriched for GO terms associated with the extracellular region and plasma membrane (**Data S4**)
Genes (5): HDAC7, COL23A1, LTBP1, COL4A5, LGALS8
